Source: Rummagene, which extracts columns of genes from supplementary tables. Genes are given as human symbols even where the study used another organism, and not in the table's order.

Genes (1566): GBA1, VASH1, SDF2, PDE8A, B4GALT1, KALRN, MMP25, ZBTB4, MORF4L1, SRF, NIPBL, MAEL, TPP1, GPX4, RGN, HSPD1, APOLD1, TACR1, NUP107, KLKB1, ZSWIM7, GCLM, USP25, NR4A3, PPP2CB, GANAB, CD163, HERC2, GNAS, CYP27B1, TNIP3, BMPR2, CNOT4, PXDNL, SOX2, LIPA, ELK3, MAP2K1, MCM7, NCOR1, CHD1L, LRP11, FSCN1, ITPK1, CDK2, DNAJB4, DNAJA2, OCA2, WDR48, DDRGK1, RAC1, WDR59, IPO7, STOX1, ADAM17, RBL2, DDX6, IFI30, INO80D, SORD, GSK3A, PIAS4, SCUBE1, ARF1, CDK5, BMPR1B, RAB11A, COX15, WNT4, PTPN2, BCAP31, SLC1A3, FNTB, PPP1R9A, ATR, TRAF6, PIK3C3, CDK7, ATP7A, RHOC, CTNNB1, KAT5, POLR3C, AGTRAP, BMP6, RPS27A, NLRC5, FGFR1OP2, BRAF, PIF1, OAS1, SERINC3, PXDN, FHOD1, BRSK2, BMX, STX3, EPX, FZD1, AP3B1, IFT54, RPN1, STAU1, HSPE1, SLC30A1, MAP2K4, RECQL, MMP3, EIF2AK3, EP300, PSMB5, CAT, MAP3K4, CADM1, DUSP10, KYNU, MLF2, BLCAP, DCPH1, OPRD1, HSP90B1, MCTS1, PAK1, TNK2, TOR1B, AOX1, SRPRB, PSMD2, CYP4F11, NAPEPLD, EIF4E, MAP7, HDAC6, SEH1L, PXK, NUP35, TERF2IP, YY1, DDX39A, CTSK, NPLOC4, TOP2A, ARFGAP1, SMAD6, PDS5B, ABCB4, ITGB1, PRKG1, ROMO1, CALR, CUL3, HSP90AB1, VCP, PARP9, ADRB1, CCNK, PPOX, CNOT11, RBBP5, FAN1, RAD51, CACTIN, ZNF622, GCN1, SDCBP, DERL2, DAG1, PLSCR1, CSRP1, GPAM, CSK, NUAK1, SYF2, PXN, TEK, CD109, CAMK2A, GOSR2, ADAMTS9, ADA, TMEM67, ROR1, RFWD3, CREBRF, RPS6KA5, PRPS1, GNB1, RMI1, FCN1, UBE2K, DOCK11, MAP4K3, SMAD1, STXBP4, MIOS, COL3A1, ARAP1, RUVBL1, ATG12, PLA2G2E, UBR5, SPOP, BLVRA, GEN1, ANXA1, FBXO7, MRC1, MAP3K3, RNF8, POLE2, ADIPOR2, ERCC4, PAM, BCR, PKD2, USP46, AMBRA1, UPF1, ADRB2, TEC, CCDC47, RRH, HDAC4, CD63, PDIA3, SEC14L1, DNM1L, PSME4, OTULIN, HTRA2, TAB3, ADSS1, SNAI2, POLD1, SMPDL3B, TIGAR, RAD54L, RNF216, DEPDC5, CYBA, PRDX5, ACTR2, PRKDC, MEP1B, SUPT16H, PRKRA, BMAL1, MAP3K5, BIRC6, UBQLN1, MTPN, WNT5A, TRAF2, BRSK1, DNMT3B, TRPC7, CAD, TBKBP1, ATAD5, HSP90AA1, NUP93, POLR3K, ABCA4, INTS3, LYST, UGT1A10, TMEM259, SENP2, C1QA, TXNDC12, ITGA2, PPM1B, TLR2, DNAJC7, GNAO1, ZNF830, EEF2, CAMK1D, SLC8A1, DUSP6, APLF, TMEM129, TNR, SMC6, MGLL, VKORC1L1, RAB29, HMGA2, LRMDA, MAP2K2, NFKB2, ERCC1, UBE2J2, ROCK1, TRPM8, PIK3AP1, ANO1, RPS19, ISY1, EIF2AK4, EHD1, LOXL2, CDC5L, DUSP9, BMP10, ATP2A2, MAP3K8, MRPS35, FMN2, HPS5, NEK4, FBXW7, PGAP2, CAPG, SHPRH, MPO, USP3, ATP6V1H, CSF1R, FZD4, PSMB7, TRAF3, TRPC6, FANCI, SLC39A4, CBS, LBP, SNW1, DNAJA1, DBNL, ARID3A, FAF2, FIG4, GCH1, DNAJC3, DGKD, DDX41, BTG1, GET4, TLK1, MDM4, MYG1, NUP58, IGHMBP2, SHROOM3, PSMB2, ARF4, LRSAM1, EXOSC4, PSMA4, UBXN4, PTK2, AP1G1, ANKRD6, FASN, POLR3A, FOXA2, DOT1L, ZFP36L1, PLG, MALT1, DHRS2, MYC, TMPRSS6, EZH2, TRRAP, TOPORS, NLRC4, PIK3C2B, FANCD2, SMC3, EHD3, F8, DICER1, COTL1, PARP4, GINS4, GGT1, CEP164, DNAJC15, ATG7, GRHL3, LGMN, GCLC, MSRB1, POLR2I, HNRNPK, FOXC2, SIRT6, DLC1, PSMC2, PRKCH, ELOB, NUP205, USP47, TRIM56, DGKK, EXO5, ANXA7, TIA1, SLC8A3, STAB2, GIGYF2, PPIF, AP2M1, ATP2A1, ATP6V0A1, KHSRP, GBP5, PSMB4, TBC1D23, PIK3R1, SLC26A6, CHCHD2, MRPS11, RAD1, UGGT2, MANF, UVRAG, ATP13A2, F5, RAD54B, TUBB4B, UGGT1, AGBL4, PACRG, UFM1, PBK, MAP3K12, COMT, KPNB1, TMEM135, OXCT1, RRAGD, MSH2, RRAGA, NCSTN, SH2B2, AP1S2, PDIA6, NFKB1, UBAC2, AURKA, GET3, TFF2, AUP1, ZFYVE26, PSMD7, GAPDH, TRIP12, SOCS6, SCARB1, ERCC6, OSGIN1, USP19, UBE4B, NUFIP2, PGC, XRCC2, ATG5, PARK7, BBS2, CNP, IFIH1, RBSN, TOPBP1, WNT2B, RNF121, EIF2B5, RAB14, PPP1R13B, PRKAR1B, POLR2E, POLR3B, CAB39, ATP6V0D1, MND1, NUP54, UFC1, NFRKB, PINK1, TLR1, BCL2L1, CDIP1, DNAJC10, TATDN2, P2RX4, SORBS3, TMEFF2, INO80, ETS1, BABAM2, TFPI2, TXNDC11, REV1, PDCD4, AIFM2, THOC1, SLX1A, COPS3, TOLLIP, WAC, FBH1, XBP1, VAMP7, CBX5, RGS14, POLH, IRAK4, HSPA1L, AK3, DAAM1, UBE2N, TNC, MMP2, ERN2, CIAO3, TMBIM6, CYP1B1, SMG1, ZRANB3, CTSV, BRD4, ULK3, RCHY1, USP14, PKM, DOCK8, HK2, MYH11, MSRA, RNASEL, RUVBL2, PTPN1, ADAMTS20, FANCM, BLOC1S2, ASCC1, PRKAA2, NUDT1, PAX7, BBS4, ALKBH3, ITPR1, MSRB3, CLTC, NRK, KDM4A, ACTB, PIK3R4, RABGEF1, TFF1, CHRNA4, BLOC1S6, CPS1, FZR1, DOCK6, UBA1, UBA52, GBP3, H2BC1, PRMT1, WASF2, GPI, ZC3H12A, PCLAF, MELK, SEC63, POMT2, RACK1, ROR2, PKLR, DRD1, CCDC13, TSPO, NUP155, MLH1, CASK, CETN2, ALS2, CELSR1, MKI67, DHX9, PTK2B, GLUL, STAR, DCDC2, GPX5, GSR, KCNJ8, PHF21A, DERL1, PTPRF, PPP4R2, SLC2A1, CREB3L2, MAGI3, SGK3, NPRL3, STXBP5, VPS33B, EDEM2, DNAJB6, DOCK1, COPS5, STOM, RAD51B, PYCR2, CORO1A, RARB, UNG, PRKACG, RANBP2, PAXIP1, POLD2, TXNL1, PPFIA1, GLI3, SRSF5, PSMD12, LMAN1, ARG1, NBN, IMPACT, SNX4, YBX1, PIK3CD, POLR3E, SNAPIN, UBQLN2, CARM1, FOSL1, API5, RECQL5, ILK, RHOA, PSMC4, LSM14A, XDH, WNT16, ZAP70, HINFP, ITCH, CD5L, NOD1, DMC1, SERPINB4, HSPB1, NABP1, TACR3, PRKACB, PRKCE, PDIA5, SPON2, AREL1, HSPA5, NTRK1, PDX1, SHMT1, AACS, DGKI, COPS6, CAPN2, PSMD6, MST1R, HLTF, TP53INP1, TBX3, HDAC3, RPS6KA6, HMGCR, BBS7, GFI1, IRF9, EXO1, AIDA, SFPQ, MAP3K2, CREB1, DRD4, SULF2, MAPKAP1, MACROD2, GABARAPL2, EXTL3, CDKN1B, HSPA2, NLRP3, PCNA, DOCK2, PNPT1, ERLEC1, NDC1, PLA2G1B, PITHD1, UFL1, EPHB1, PSMB6, FLNA, BMP7, ATF4, ERP44, PLA2G6, NOS1, MMS19, FRK, AQR, SIRT1, KLF15, LONP1, INHBB, EIF2B2, C3, RAD21, MAP3K6, CCT4, MBTPS2, NDRG1, CTH, NEDD4, CERT1, TXNRD3, UVSSA, BABAM1, SLC6A4, MAP3K7, CTSL, CDO1, MSX1, PTPN12, AP1B1, KMT5A, ERN1, HNRNPD, SERPINC1, SH3GLB1, MAPK3, NCK1, RPTOR, KIF13A, CAPZB, FOXO1, MAP2K5, PDIA4, CANX, ASNS, METAP1, FKTN, STK11, BECN1, NUP160, TERF2, ANXA3, LIMK1, GATA2, RIPK2, CUL4B, SLC26A5, AHSA1, IMMP2L, SPAG9, LARP4B, AP1M1, JUN, FBLN1, GFPT1, ERBIN, TBC1D5, POLR2C, SLC7A11, CHD2, ROCK2, ERCC8, LARGE1, MAP1LC3C, PRODH, SEMA4C, UNC13D, MEAK7, FEM1B, ERP29, MSH3, AQP4, LIG4, PSMA5, WAS, DYNC1H1, ABL1, GNA12, HELQ, DNAJB1, RRAGC, NOS2, PSTPIP1, GSK3B, SMARCAL1, ZNF443, UBE2A, PARP2, PTTG1IP, PSMA3, XRCC5, ITIH4, SLC25A39, PSMC5, ELF4, APP, MFN2, FIBP, SLC12A2, OGG1, ABCC2, FOXN3, MAPK14, SREBF1, NUPR1, RINT1, DNAJA3, MTHFD1, ADAMTS12, IRAK1, EPRS1, AGBL5, SRXN1, RAPGEF1, CLOCK, TRPA1, HSPH1, FBXO22, AKR1B1, FBLN5, RAB7A, FNTA, SEL1L, DNM2, PSMD14, DGKZ, ABAT, WNT7B, PCK1, NUP188, ALKBH1, PPP5C, DUSP19, SLF1, HSPA9, SGK1, SELE, A2M, PAX6, PRKAA1, ERCC2, ALAS1, KLHDC3, ZFYVE1, RP1L1, CALU, GATA3, ARHGAP6, STK24, PRPF19, STING1, EZR, WDR24, CRIP1, KIN, ADPRS, MTMR3, RAP2B, USP16, CHUK, BNIP1, FANCA, SCARA3, FSTL1, MAX, CDK6, FUNDC1, ACTG1, AOC1, RAB32, POLR2F, LAMP1, KDM1A, WNT1, ADAM8, PTK7, UBE4A, SLC23A2, ANKZF1, SSB, PTPN11, ITGA9, WNT7A, ASCC2, PSMA6, MPV17, MYOCD, UBE2I, STIP1, NBR1, HSBP1, GRB2, TOP3A, PSMD1, HMBS, SUV39H2, SETX, ERCC6L2, MYH9, CNOT10, NRP1, MCM8, GINS2, CYP1A2, SOD1, KPNA4, VANGL2, COPS4, STAT5B, NUP214, GRIK2, GUCY1B1, G6PD, HIF1A, TMED10, GPX1, PABPC1, SOCS3, DUSP1, PRKCB, DNAJB9, SPIDR, NPRL2, NCBP3, SEC62, ABRAXAS2, TAOK3, KANK1, HSPA4, HMG20B, CNOT6L, FBXW11, APC, SSRP1, ABCA1, POLQ, DUSP22, EGLN1, COPS7B, NSMCE4A, ULK1, RPGR, MACF1, DNAJB5, ALKBH5, ACAA2, ERAP1, UMOD, PDCD6, TSC1, PRR5L, DCLRE1A, CPAP, SMYD2, RAB23, DAP, BTRC, TTC5, HERPUD2, HHEX, CASP2, PPAT, CARMIL1, HM13, INSIG2, UCHL5, CPOX, RAB9A, FNIP2, MYLK, C5, LIG3, USP7, PPEF2, ACADVL, UBE2E2, PARP1, GGH, HSF1, DNAJC5, CYLD, PSEN1, RHOB, BIRC2, DDX3X, RAD23A, SIN3A, VAV3, TP53BP1, TYR, COL5A1, HPS3, PLPP3, OXSR1, CHST1, ACTL6A, UBE2W, GRIN2A, TPT1, TAF1, WDR33, NR2C2, CRCP, CDC37, RFC2, PPP4C, RPS6KA3, PSMD13, DDX60, SYK, RAB35, NCF2, TBK1, SLC2A8, SLU7, KDELR3, SRPRA, WRN, AP5Z1, MYOC, POLR2H, TAOK1, THBS4, EEF2K, SASH1, EPHX2, E2F7, CHD6, NUP43, HIF1AN, MYL9, NME5, MYOF, HMGCL, ENDOG, RPL13A, RAD23B, GCHFR, SLC25A38, ADD1, HSPA8, ARL6, TAT, MASP1, FKBP14, FUT8, SLC7A2, TPR, TRIM11, ERCC3, ATF6B, ZNF277, NEFL, SDHAF4, POLE, H1-0, BTK, UROD, DGKQ, FLT4, BMP2, AAAS, SGTA, DSP, AKIRIN2, DMAP1, SLC11A2, VPS33A, ANKHD1, BST1, COPS2, MEN1, CSNK1E, CAMTA2, UBE2J1, TLR5, CRY1, MTR, HPSE, CETN1, CEBPB, ATM, PQBP1, DNAJB11, EPHA2, ELF3, JKAMP, PSMD11, SIRT4, CAPZA1, PRDX6, UCP2, IFRD1, DNAJC2, EDEM1, ZMYND11, ALAD, ARNT, MAPK7, MAPK8IP1, APRT, RANGAP1, IRF2, RPS3, SCFD1, MITF, RAB2A, CAPRIN1, ANKRD27, PMS1, NOTCH1, DEAF1, PABPC4, H2AX, PICK1, NF2, ITGA5, SMC5, PRKACA, RAB1A, DRD5, ABCF3, TIAM1, AMBP, PRKAR1A, ATRX, TNIK, DDB1, RET, HTR2C, ATF2, USP10, VPS13C, SMAD3, CBFA2T3, EYS, ACTR8, GSS, BRIP1, RAE1, AIMP1, RBPJ, MARF1, FERMT2, COX10, CPQ, EGR1, NUP98, SEC61B, BIVM-ERCC5, HMOX1, PDK2, PLCB1, STYK1, MAP2K7, KCNA5, EIF2AK1, EXD2, ENTPD1, PKD1, RB1CC1, CTSS, UHRF1, PLK1, ACTN1, SLX4, CYCS, CLPB, MTCH2, YWHAB, CEBPG, FBXL20, SSTR3, VCL, RPA1, APOH, SYVN1, DFFB, MCRS1, MAP2K6, ASIC3, MATN2, EIF2S1, AMFR, SPDYA, KMO, DBH, FZD5, PAFAH1B1, AIFM1, RPA2, RAD51D, ITGB4, PHB1, ACAT1, SKP1, P2RX5, MBTPS1, DGKG, FZD7, BLM, LGR4, ID2, CNOT1, PDCD6IP, HAND2, LGR6, OPA1, SYT11, PDE2A, VPS45, MAP3K1, FER, FECH, TMX1, SRSF6, FBXO4, PDK3, NDEL1, ETFDH, ANGPTL7, PNKP, SELP, MTOR, MCM9, SERP2, TLN1, DTX3L, ANKRD17, GNAQ, MAN1B1, NUP37, PIK3CB, BOD1L1, KDM2A, IRF8, MAPKAPK3, P4HB, MTA1, ECT2, SH3PXD2B, ASF1A, XAB2, ATP6V1B2, ACIN1, CXXC1, GGCX, NSMCE1, NPEPPS, DAB2IP, NUDT2, ELOC, SETMAR, RPS6KA4, MEIOC, NAPRT, CAMK4, CREBBP, PPP1CA, TNFAIP3, ATP2B1, DNAJA4, NF1, COLEC12, ENDOV, HCK, RAB11B, TOMM7, STIMATE-MUSTN1, SLC9A1, HMGB2, DYRK2, CREB3L4, FADS1, ATF3, XRCC6, BBS5, DPP4, PPP3CA, SLC30A9, PAPSS2, STXBP1, ITGB5, FCN2, KCND2, TLR4, YAP1, PSMC1, UBE2G2, DNAJC4, CTSD, CADPS2, MEF2C, POLD3, TM9SF4, COL1A1, NPY2R, SLC1A2, RAN, ASH2L, AP3D1, PSMD3, TUSC2, ARCN1, RAB5C, ACTR5, TAB1, BARD1, DCTN1, GLRX2, TRPV4, ISL1, DVL3, NDFIP1, THBS1, SH2B1, APAF1, STUB1, HYAL1, CHIA, TAF9B, BCAS3, YWHAE, TFDP1, BPTF, NFE2, UFD1, ATG10, KCNK3, PSMB1, FOXRED2, CUL2, ACVR1C, CUL1, NET1, DYRK1A, MAP3K9, SHMT2, RBM11, BPI, VAV1, TXNDC5, CDK9, RBBP6, PRKCD, BCL2, EPHA4, HUWE1, NEIL1, TMF1, VIL1, MAPKAPK5, PUM2, AKAP10, PDGFRA, SMARCAD1, GPX7, CREB3L3, POFUT3, KIF5B, RICTOR, SHH, NDUFS2, XPC, MYD88, FOXL2, CSNK1D, OXR1, MYO7A, CRKL, MAPK8, CAPN3, STOML2, SMC1A, HDAC5, F2, MSH4, FES, MSRB2, INO80C, WNT5B, NUP133, EIF2A, DPEP1, SSC5D, CDK3, SEC61A2, GNA13, TRIM59, ATP5IF1, MARCO, MYO5A, EYA1, PSMD9, SEC61G, SCAP, RNF185, ARHGEF6, ARRB2, FZD8, PRKN, PLK2, IGF1R, NDUFA12, PELI1, RNF135, STK3, CHID1, DAPK1, EIF2B3, PRKAR2A, OTUB1, PFKFB1, GIT2, SCRIB, DDX1, FBXO31, MICALL2, ASCL2, RNF103, CHST4, SLC24A5, MYH13, NFX1, UBE2D1, CTNS, TGFBR1, POLR2D, MTSS1, AARS1, MAPKAPK2, POLR2K, SQSTM1, PRKCA, NMUR2, AOC3, SIRT2, STK39, PSMB3, CASP8, ALDH3A1, POLR2J, GTF2H1, PPIB, GRINA, NLRP12, SCARA5, XAF1, CYBB, ASCC3, PPM1D, COPS8, MUS81, LYN, FKBP4, G3BP1, MINK1, POLA1, NUP85, TRAP1, MYL12A, NOX1, MADD, PSMD8, RFC1, NDUFS8, NEK11, CDK1, NUP62, MYH10, INPP5F, CHORDC1, UBE2V1, PRKD1, MAPK8IP3, SETD2, NUP210, UBC, SSR1, PSMC6, AHCY, RPS6KB1, CA2, SESN1, POLM, MLST8, TRAF4, SYNCRIP, MGME1, APEX2, ABLIM1, RNF139, UBE2B, SND1, RAPGEF2, ALOX5, LRRK2, CHL1, ITPR2, CTSB, SGSM2, STAB1, RIGI, MAP1LC3A, FLNB, EDEM3, PPIE, VNN1, ADORA2A, STT3B, AXIN1, MYO6, SH3RF1, REG3G, SAMHD1, CHEK2, HIPK2, GPX2, PSMC3, MUC5B, NME8, PSMA1, RAB38, CLEC4E, POLB, BCL3, RIF1, HNRNPA0, MAPK1, TIPRL, ULK2, RASSF2, SMARCA5, C19orf12, NR2E1, PDCD10, RAB5B, MRPS9, BIRC7, CASP3, CHAF1A, PSMA2, TMX3, FYN, ADAM9, CDC42, ARRB1, GART, AP2S1, GAS2L1, RARG, ANO6, CIB1, SRMS, ELMOD2
Column: 41598_2017_16371_MOESM2_ESM.xlsx-montastrea-Unnamed_4
Caption: stress related genes such as heat shock transcription factor and heat shock proteins (Table **S1**)  Table S1

Genes (640): TRIP12, SLC39A4, GGH, MTR, RHOC, HERC5, PLGRKT, COL5A1, HSPA5, MCTS1, HM13, ZNF277, DEK, UVSSA, NTHL1, TPP1, MASP1, GBA1, DNAJA1, RAD51B, MACROD2, PPIE, CACTIN, KPNA4, SKP1, OAS1, TMCO1, CAT, BLCAP, TNFRSF21, ELF3, MEP1B, ADAM17, MARCO, NUDT15, ITGB1, EIF2AK3, NT5E, SMARCAD1, POLG, SRMS, ATG7, IDH1, ROMO1, BIN3, RAB38, DRD2, KIN, AP3D1, HSPH1, RAB11A, MICU1, MSRB2, NOD2, MINK1, MYL12A, LGMN, IMMP2L, CYCS, ALS2, PXDN, BRSK2, COL3A1, CUL1, DMC1, GNA12, UCHL5, DNAJA2, HSP90B1, RECQL4, DTX3L, ING4, MSRB1, RAD51C, CD163, POLR3D, CPOX, WRN, NDRG1, PRKACG, GUCY1B1, FKBP4, FMO1, OMA1, EHD2, MTPN, CEP164, PER1, PLK1, CDC42, PRODH, FBH1, ABCA1, SSRP1, MMP25, ARFGAP1, RFC2, REV1, CDK2, CDK9, CYP27B1, GLRX2, CCNH, XDH, SLC30A9, CELSR1, RBBP6, CYP1A2, ATG14, MRC1, EIF2B1, PIK3C3, UFM1, NUP35, TMEM259, ATP5IF1, CAD, YWHAB, RRAGC, LIG1, DOCK8, TFPI2, POLR2I, ERP44, CA2, DDX39A, MAPKAP1, FER, PSME4, SLC25A38, PRKCH, PPM1E, FBXW11, SPHK1, AMFR, GIGYF2, CREB1, TNC, WDR24, MUL1, RHOA, SSC5D, PLPP3, AOAH, NUP188, C3, MBTPS2, LGR4, SLC2A8, AP2M1, FANCI, PTPRF, RB1CC1, SESN1, ASCC3, PGAP2, PDIA6, LRRK2, CD109, MAP3K1, PRKAA2, WDR33, SRPRA, GTF2H5, HMGB2, ZNF443, CNOT11, ATG12, FERMT2, ANKZF1, GSR, EPHA4, INTS7, RPS6KA5, MAP2K5, NUP98, B4GALT1, DRD1, PSMB5, POLM, PSMD6, UBXN8, RASSF2, NUAK1, DHX9, ADAMTS9, RAD50, SREBF2, SRSF6, BECN1, NUB1, CDK3, CASQ1, KYNU, SEL1L, PRKG1, RIF1, TAT, GSK3B, DROSHA, UBE2D1, DGKH, MTCH2, SGK1, RAD9A, PSMD10, YES1, VWF, WFS1, UROD, COPS4, SIN3A, PRKCE, RANBP2, P2RX4, WNT2B, GPX1, ALAS1, GMPS, TXN2, CDK5RAP3, SIRT6, MTOR, ADD1, BTG1, USP46, REN, GP1BA, LONP1, GLI3, FZR1, LAMB2, PABPC1, CAPN3, SRPRB, ABCF3, PLSCR1, MAP7, MAP3K11, PSMC1, TMX1, HSP90AB1, CFH, PPP5C, SDCBP, STK39, USP47, TACR1, ULK3, EPHB1, ATP6V0A1, NDC1, RPGR, H1-0, ERLIN2, SMARCAL1, IKBKB, IFI30, HCK, H2BC1, RAN, HMGA2, CFP, UBA5, RCHY1, CUL4B, ANKRD17, TRPM2, PSMD2, RAB5A, GCLC, SMC1A, HTRA2, CASK, SMC3, PRPF19, WRNIP1, MAP2K1, XPC, CTNS, METAP1, PTK6, RAB7A, OTUB1, CAPRIN1, FOXC2, SOD2, SORD, NPLOC4, AHCY, FASN, HERC2, FZD5, NOTCH1, HELB, CBS, TFDP1, MAP2K7, PDPK1, MSH3, TRPC3, EIF1, UFL1, RFC3, SLC8A3, AXIN1, EP300, PSMA5, F5, DCLRE1B, RAE1, DOCK6, RAC1, USP16, CCS, TRAF2, ALOX5, BLM, DAPK3, DYNC1H1, ANXA7, PKD2, WDR76, PRKDC, ROR2, VCL, STK3, RAB27B, DCLRE1A, MCM8, ABCC9, RAB32, MAP3K3, TMF1, TXNDC12, MAP2K4, RAB2A, TOP2A, VCP, FSTL1, MYOF, PRKAR2A, ZNF830, SOD1, CNOT7, SND1, NUP50, GPX4, KCND2, MAPK7, UBE2N, PIAS4, PRKN, CUEDC2, PSMD8, PDIA5, ALKBH2, CAB39, ARG1, PPP4C, MSH2, PLA2G7, SHMT2, GGT1, CREBBP, FAIM2, PAM, AGTRAP, DNM1L, POLR2J, CCDC47, SNW1, RAD51, NEK4, POLR2C, MTHFD1, LRIG2, ITPR1, FAF2, ADRA2A, MYLK, CASP3, CTSS, MNAT1, GBP3, MYH10, AKR1B1, HERPUD2, RBX1, PDGFRB, ARF4, MYH9, SDHAF4, SLC23A2, MRPS9, PRKAA1, CD9, ASNS, TXNDC11, ELOB, SPO11, RAP2B, PINK1, POLI, CPS1, HMOX1, SLU7, EPRS1, RPL13A, TRIM13, ISL1, COL1A2, GABARAPL2, EEF1E1, TRPA1, GFPT1, DNAJC5, ERN2, CELA1, CALU, BPI, BAG1, VAPB, PSMA2, GRB2, SEC63, MYO7A, COPS2, GSK3A, HUS1, WDR48, PAXIP1, PTPN2, MAP1LC3A, PDE8A, VPS45, ATP6V0D1, NCOR1, RP9, PIF1, AURKA, CARMIL1, CYBA, DNAJB6, FBXO7, TRAF6, TFF1, MAPKAPK2, DOT1L, ERCC3, GANAB, MITF, PRDX6, TYR, CDC37, FNIP2, UBE2I, BAK1, DNAJC10, USP19, MELK, TPT1, ING2, DDX6, PRCP, SH3GLB1, SYVN1, VPS13C, KIF5B, PTK2B, IBA57, PKD1, DOCK1, OCA2, RWDD3, RAD54L, STIP1, PABPC4, BCCIP, TEK, NDUFS2, TYRO3, TOR1B, USP10, CTSL, TNK1, OXSR1, CAPZB, CERT1, FBXL20, SYMPK, MPV17, BTRC, THBS1, PFKFB1, FEN1, NUDT16, PXDNL, KAT6A, VAV1, CYP4F11, P4HB, ARFGEF1, TRAF3, PSMD4, PXN, TXNL1, CCNK, CHRNA4, SMAD1, PACRG, BCL2L1, TXNRD3, FLT4, UPF1, POLR3F, MYD88, AQR, ANGPTL7, SDHAF3, RET, SGTA, HSPA9, PLG, ACADVL, AQP9, TRRAP, TXNRD2, RPTOR, TOPBP1, CAMK1D, DCBLD2, PRDX5, GART, STAB2, ARHGAP6, CRIP1, INO80, MYO6, FIG4, ANXA11, IRAK3, CSK, YOD1, NME5, STING1, CASP2, IGHMBP2, WNT16, USP14, CIAO3, IGBP1, POLR2L, F8, DYRK2, ACTB, MAPK8IP3, SEC14L1, UBAC2, OGFOD1, TMPRSS6, NFKB1, LAMP1, RPS19, CRY1, STK24, MSH4, PIK3R1, GNPAT, UGGT1, C7, MAPK11, PSMB1, MUC5B, HTR1A, CLEC4E, ATR, APOLD1, MAP3K2, GP5, MBIP, MAP1LC3C, NUFIP2, DCDC2, XAB2, GRIK2, LRMDA, RPS27A, PTPN1, EXOSC4, RPL39, CAMK4, DNMT3B, SLC26A6, COL1A1, TOPORS, ERCC6, BLOC1S1, GLUL, SRPK2, ADH5, FIGNL1, NPY2R, PPIB, PDIA3, HLTF, CRKL, SEC61G, RPS6KA3, RAD23B, POLR2G, SLC25A24, FBXO9, SULF2, ZAP70, EEF2, PPP2CB, ACTG1, CETN1, PDIA4, NOS2, BRAF, PSMA6, SPRTN, UBXN4, RNF185, RPS6KB1, BRD4, BRCC3, ACHE, SLC11A2, SLC11A1, SUMO2, AP3B1, ABHD2, CARM1, PARP1, SGK2, HDAC3, PSMD11
Column: 41598_2017_16371_MOESM2_ESM.xlsx-symbiodinium-Unnamed_4
Caption: stress related genes such as heat shock transcription factor and heat shock proteins (Table **S1**)  Table S1

Genes (332): ASNS, SRSF6, HSPD1, NET1, KYNU, SORD, DNAJA2, ARG1, PKN1, POLR2E, ANKRD17, LIG1, PRDX2, FBH1, PRPS1, ERCC6, UNG, MEP1B, GART, TRIP12, ATP6V1B2, USP7, NME5, INO80, BRIP1, ARRB2, DYRK2, CDK2, ATP2A1, ABCC2, CETN1, RFC2, COL1A1, NR4A3, XDH, RUVBL1, NFE2L1, PPIB, DNAJA1, RCHY1, IDH1, FECH, BABAM2, POLR2L, CASQ1, CLPB, POLR2G, FASN, POLR3B, PACRG, PAXIP1, SLU7, MTHFD1L, TKFC, PDPK1, ENO3, EHD3, DCLRE1C, CAB39, SOD1, PSME3, GPI, ACO2, STK11, CYBB, ERCC3, ENDOV, FKBP4, MSH2, SIRT6, MANF, CACNA1B, FBXW7, DHX9, UBAC2, FEM1A, CHAF1A, CNOT11, RFC4, PXDN, MADD, HELB, ADSS1, AKAP10, KIN, MSRA, HTRA2, POLR2B, WDR33, MTR, POLE, APEX2, GRINA, UBXN1, CIAO3, SHMT1, ACTG1, MGMT, UHRF1, PRKCA, MAP3K7, ASS1, ACIN1, FKBP1B, HSPA8, DNAJC2, SMC3, PSMB4, CBS, HSPB1, GSR, TNK2, STK3, MSRB3, PRODH, PPIE, SEC61G, DNAJB1, HMGCL, RELA, RCOR1, DHRS2, PDCD6IP, ASF1A, EIF2AK1, RTN4RL2, FER, BLK, HLTF, PARP9, KPNA1, ETFDH, HDAC6, NT5E, ABCF3, HAO1, RAN, NOS2, SLC2A8, RNF111, AACS, GAPDH, DDX5, TPT1, UBE2T, VPS45, KMO, PDIA3, ALDH3A1, CTSK, GMPR, HSPE1, ADAMTS12, B4GALT1, RAC1, CPS1, PCNA, WRN, DAPK1, PSMC6, CTH, NDUFS2, HDDC3, MGLL, PPIF, FOXRED2, COL1A2, PRKCQ, LONP1, THBS4, UROD, ACAT1, GIGYF2, PSMA7, HIPK3, MAPKAPK2, MSH3, SH3RF1, RAD23B, NTHL1, GMPS, AK3, RBBP6, HMGCR, PAFAH1B1, HSP90AB1, ANKRD27, PSMC5, EPRS1, DNAJB4, ENDOG, AQP2, COL3A1, SERPINE1, SLC26A6, TFF1, CCDC88B, RAPGEF1, HDAC2, NEFL, ADH5, USP19, RPS27A, AHCY, ALAS1, LAMP1, CHAF1B, PSMD13, TATDN2, RPGR, PPP4C, DNAJA3, MCM7, DGKK, GRB2, PKM, SOD2, MSH6, RPS19, CAMK4, PKD2, PSMC4, MUC5B, MMP3, H3C15, NFKB1, UBQLN2, RP9, GANAB, RPL39, DNAJB11, UPF1, GET3, COL5A1, PAPSS2, GPX1, DRD1, HSPA5, RECQL, KRT1, MARVELD3, FEM1B, ATP2A2, RFC5, CAT, FEN1, PSMA4, HSP90B1, YAP1, SRPRA, CPOX, PKLR, COLEC12, AKR1B1, ATP1A1, PCK1, DNAJB9, HSP90AA1, POLR3A, PRKG1, ZBTB4, YBX3, PPP1CA, SERPINC1, VCP, CCNK, NFKB2, CARM1, SPON2, SEL1L, RAB27A, DPP4, DCTN1, SLC30A8, STIP1, RAD51, METAP1, TRAF3, MSRB2, SRD5A1, CAPZA1, EIF2B1, MAP2K4, AQR, SLC11A2, NUDT1, ANKRD6, GPX4, RFC3, CAMK2A, XPC, LIAS, ABCB4, ALAD, NPEPPS, AQP4, CTNS, GLUL, IGHMBP2, GLRX2, TRAP1, MCM9, NOS3, MYOF, STOM, RNASEH2A, UBE2J1, ARL6IP5, TXN, OXCT1, GGT1, CRY1, HSPA6, HSPA9, ADA, TM9SF4, APEX1, NOS1, ATP6V0A1, ZRANB3, NUAK1, ACADVL, NUB1, RYR1, TXN2, BDH2, SYMPK, DHFR, CAD, PRDX5, ELMO1, GP1BA
Column: 41598_2017_16371_MOESM2_ESM.xlsx-meta-Unnamed_4
Caption: stress related genes such as heat shock transcription factor and heat shock proteins (Table **S1**)  Table S1

Paper: PMC5700045
